Paper: PMC12350079
Gene lists read by software from the paper's tables and supplementary files (Rummagene). Names were converted to human gene symbols, whatever the organism studied; row order is not kept.

Column: CNR2-8-e70313.nxml-TABLE_3-TF
Genes (10): ANHX CSRNP2 GTF3A IKZF2 LYL1 POU2F2 SPI1 YBX3 ZGPAT ZHX1

Column: CNR2-8-e70313.nxml-TABLE_4-A_ROC_analysis_AUC_values
Genes (7): ABCG1 AIFM2 DGAT2 LIPG LPCAT1 RENBP VCP

Column: CNR2-8-e70313-s008.xlsx-Supplementary_Table_1-Unnamed_2
Genes (54): ABCA3 ABCG1 ADIPOQ ANO10 APOA2 APOA5 APOC2 APOE ATG2B CDS1 CETP CHCHD10 COX6A2 CPT1A CRP CYP2E1 DCDC2 DDHD2 ERLIN1 FASN GBF1 GLA HMGCR IL1B IL6 INS INSR IRS1 ISCU LCAT LDAF1 LDLR LIPC LIPG LPA MLXIPL MT-ATP6 MT-CYB NPC2 PCSK9 PLA2G2A PLA2G4C PNLIP PON1 PPARG SCD SMPD1 SNCA STARD13 STARD3 STARD4 STARD5 TLR4 TNF

Column: CNR2-8-e70313-s008.xlsx-Supplementary_Table_1-Unnamed_3
Genes (51): ABCA1 ABCA12 ABCA4 ABCG5 ABCG8 ACACA ACADM ACADVL ACE ALOX15 ALOXE3 ANGPTL3 APOA1 APP C3 CACNA1S CAT CCL2 CD1A CD1B CERT1 CHKA COA5 COQ8A CPT2 CYP3A4 ESR1 ETFA ETFB FLAD1 HADHA LEP LPL NDUFS4 NPC1L1 NR1H2 NR1H3 NR1H4 PPARA PPARD PPARGC1A PTEN SAR1B SCARB1 SCP2 SDHA SFTPB SOD1 SPAST SREBF2 TLR2

Column: CNR2-8-e70313-s008.xlsx-Supplementary_Table_1-Unnamed_4
Genes (43): ACAD9 ACADS ACOT11 ADRB3 AFG3L2 ALDH3A2 APOC3 ATG2A CD1C CYP4F22 DDOST ERLIN2 ETFDH FIG4 GCG GPT HADH KCNE3 KCNJ18 LDAF1 LIPA LMNA LRPPRC MSTO1 MTOR NPC1 PEX19 PEX3 PIK3CA PLA2G4A PLTP PNPLA1 RETN RSAD2 SIRT1 SMPD2 SOAT2 SPART STAR SUCLG1 SURF1 TM6SF2 ZFYVE1

Column: CNR2-8-e70313-s008.xlsx-Supplementary_Table_1-Unnamed_5
Genes (49): ABHD5 ACSL1 AGPAT2 ALB APOA4 APOB AUP1 BSCL2 CAV1 CAV2 CD36 CES1 CIDEA CIDEB CIDEC CYB5R3 DGAT1 DGAT2 DHRS3 G0S2 HILPDA HSD17B11 HSD17B13 HSPA1A HSPA5 LDAH LIPE LPCAT1 LPCAT2 LPIN1 LSS MTTP NSDHL PLD1 PLIN1 PLIN2 PLIN3 PLIN4 PLIN5 PNPLA2 PNPLA3 RAB18 SNAP23 SQLE TMT1A TMT1B UBE2G2 VAMP4 VIM

Column: CNR2-8-e70313-s008.xlsx-Supplementary_Table_1-Unnamed_6
Genes (36): ACAT1 ACSL3 ACSL4 ACTB ANGPTL8 CANX CAVIN1 CES1 FAF2 FITM1 FITM2 GPAT4 ICE2 LIPE MDH2 MGLL NAPA NCEH1 NSDHL NSF OSBPL2 PCYT1A PEMT PLIN1 PLIN2 PLIN3 PNPLA5 RAB5A RAB7A RAB8A SCCPDH STOM STX5 VAPA VCP VMP1

Column: CNR2-8-e70313-s008.xlsx-Supplementary_Table_1-Unnamed_7
Genes (46): ACAT2 ARF1 ASCL3 ATF6 ATG5 ATL1 ATL2 BNIP1 CAV3 CAVIN1 CITED1 CITED2 COPA COPB1 DERL1 EIF2AK2 EIF2AK3 EP300 ERN1 FABP5 FAS FOXO1 FYCO1 H2BC21 HIF1A HSPA8 LAMP1 LAMP2 LPIN2 LPIN3 MACROH2A1 MAML1 MAP1LC3A MAPK1 MFN2 MGAT1 PLPP1 PNPLA2 PRKAR1A RABIF RASA1 RPN1 RXRA SCAND1 SLC27A1 TBC1D24

Column: CNR2-8-e70313-s008.xlsx-Supplementary_Table_1-Unnamed_8
Genes (47): ACSS2 APOC1 CDCP1 CITED4 CPT1C EGFR EPHB2 FOXA1 FOXO3 GPAM GPAT2 HILPDA ICAM1 LMO3 LYN MAP1LC3B MFGE8 MGAT1 MOGAT1 PDAP1 PFKFB3 PGLYRP2 PLPP1 PPARA PRKAA2 PRKACA RAB32 REG3A RILP RXRG SIRT6 SLC2A4RG SOAT1 SREBF1 SREBF2 STX18 TAS2R38 TCP1 TFEB TICAM1 TRIM69 UBAC2 UBXN2A UBXN4 USE1 ZBTB24 ZW10

Column: CNR2-8-e70313-s008.xlsx-Supplementary_Table_1-Unnamed_9
Genes (31): ACLY ACSL5 AGPS ALDH1A1 BECN1 CDH1 DEGS1 E2F4 EDEM1 FITM1 GANAB GNPAT HSD17B12 LGI1 LPCAT3 MALT1 MGLL MYC OMG PLA2G1B PLA2G2A PNPLA8 PPP1CC PRKCSH RARA RNF139 SACK1B SERP1 SERPINF1 SNAI1 STAT3

Column: CNR2-8-e70313-s008.xlsx-Supplementary_Table_1-Unnamed_10
Genes (30): AGPAT2 ANGPTL8 CAV1 CCT4 CIDEC DNAJB9 DNAJC10 ERO1B FAF2 GANC GPAT4 HIF3A HSPA1B HSPA2 HTRA2 OSBPL2 PCYT1A PFDN5 PLIN5 PLPP2 PPIA PPP1CB PRKACG SEC63 SIL1 SPART TMT1A TMT1B TOR1A UGGT1

Column: CNR2-8-e70313-s008.xlsx-Supplementary_Table_2-Unnamed_2
Genes (58): ABCA1 ABCG1 ACACA ACLY ACSL3 ACSL4 ADIG AGPAT2 AGPS AIFM2 ALDH3B2 ALOX15 ANXA2 APOC1 APOC2 APOE BCAP31 BSCL2 CANX CD1A CDCP1 CDS1 CHCHD10 CITED4 COPA DCDC2 DEGS1 DERL1 DGAT2 FASN FOXA1 GAPDH HILPDA HSPA4 HSPA5 HSPA8 ICAM1 IL1B KCNE3 LDLR LIPA LIPG LMLN LMNA LPCAT1 MALT1 MAPK1 MLXIPL PLPP2 RAB10 RAB1A RDH10 SCD SQLE STAT3 TMT1B UBXN4 VCP

Column: CNR2-8-e70313-s008.xlsx-Supplementary_Table_2-Unnamed_5
Genes (57): ABCA3 ABHD5 ACAD9 ATL2 CHKA CIDEC COA5 COPB1 COX6A2 CPT1A CYB5R3 DHRS3 DNAJC10 EPHB2 FABP5 FOXO3 G0S2 GANAB GBF1 HMGCR HSD17B12 ICE2 IL6 LAMP2 LIPE LYN MACROH2A1 MT-ATP6 MT-CYB MYC NSF PCSK9 PDAP1 PFDN5 PLD1 PLIN2 PLIN5 PPIA PRKAA2 PRKAR1A RASA1 SCARB1 SCP2 SEC63 SLC27A1 SNAP23 SOAT1 STX18 SURF1 TBC1D24 TFEB TNF TRAF6 UGGT1 VAMP4 VIM VPS13A

Column: CNR2-8-e70313-s008.xlsx-Supplementary_Table_2-Unnamed_8
Genes (53): ACE ACSL1 ACSL5 AQP7 ATG2B ATL1 CAV1 CAV2 CD36 CES1 CIDEB CITED2 CLDN11 CPT1C CYP2E1 DDHD2 EGFR ERN1 ERO1B FAS FOXO1 FYCO1 GANC GIMAP7 GPAT2 HIF3A HSD17B11 HSD17B13 HSPA1A INSR IRS1 ISCU LCAT LMO3 LPCAT2 LPIN1 LPIN3 LSS PEX3 PLA2G2A PLA2G4C PLIN4 PNLIP PNPLA7 PPARG RXRA SNCA STARD13 STARD5 TLR4 TMT1A TSC1 UBE2G2
